Paper: PMC8184682
Gene lists read by software from the paper's tables and supplementary files (Rummagene). Names were converted to human gene symbols, whatever the organism studied; row order is not kept.

Column: JCMM-25-5586.nxml--Gene
Caption: Total RNA was extracted using TRIzol (Cat#**1**)  Primers for quantitative real‐time PCRSequence (5’‐3’)Arg‐1Fizz‐1IL‐10iNOSTNFαIL‐6GAPDHCD204CD163TGFβCCL17CD206CXCL3CXCL9CCR7EP1EP2EP3EP4
Genes (11): CCL17, CCR7, CD163, CXCL3, CXCL9, GAPDH, MRC1, MSR1, PTGER1, PTGER3, PTGER4
